Paper: PMC5003964
Gene lists read by software from the paper's tables and supplementary files (Rummagene). Names were converted to human gene symbols, whatever the organism studied; row order is not kept.

Column: ajas-29-10-1398.nxml--Genes
Caption: Research with information of cDNA sequences obtained from GenBank for pig and described in **Table 1**  Oligonucleotide primers and PCR cycling conditionsSense (5′>3′)GAPDHOCT4NANOGEPCAMTHY1UCHL1
Genes (6): UCHL1, POU5F1, GAPDH, EPCAM, THY1, NANOG
